Paper: PMC12223061
Source: Rummagene, which extracts columns of genes from supplementary tables. Genes are given as human symbols even where the study used another organism, and not in the table's order.

Column: 41598_2025_Article_8015.nxml-Table_1-Gene
Genes (5): GAPDH, MAP2, NEFL, NEFM, NTN1

Column: 41598_2025_Article_8015.nxml-Table_3-Symbol_gene
Genes (32): ARFGAP1, C8orf82, CCRL2, CERS1, CLCN7, DISP2, FRAT1, GRAMD4, H2AX, KCNMA1, LRRC14, MAZ, MC1R, MSC, MTMR11, NT5C, NTN1, PITX1, PITX3, POLR3H, POU3F4, PTCH2, RENBP, SLC12A5, SNCB, STC2, STKLD1, TMEM178A, TNPO3, TSSK6, TXNL4A, ZNF182
